Source: Rummagene, which extracts columns of genes from supplementary tables. Genes are given as human symbols even where the study used another organism, and not in the table's order.

Genes (45): ADAMTS9, AQP1, BAG3, C1QTNF6, CD44, CHI3L1, CHORDC1, COL4A1, COL4A2, DDIT3, DEDD2, DES, DNAJB1, DNAJB4, FAM167B, FKBP4, FOXJ1, HLA-DOB, HSPA1A, HSPA1B, HSPA6, HSPB1, IL18BP, JAG1, JMJD6, KCNE4, MANF, MEST, MKNK2, NPC1L1, P4HA2, PDIA4, PODNL1, PRPF39, SERPINH1, SESN2, SFN, SHC1, STIP1, TAP1, TMEM79, XBP1, ZDHHC18, ZNF337, ZSCAN31
Column: 40478_2018_555_MOESM5_ESM.xlsx-C9ALSCortex_UP-GeneID
Caption: in C9ORF72 and sporadic patients, respectively. Utilizing a false discovery rate (FDR) threshold of **5**  Table S3. Genes significantly changes in RNA-seq analysis from ALS patients. (XLSX 52 kb)

Genes (190): ACSL5, ADCY2, AHSA1, AKR1C3, ALDH1L1, ANKRD37, ANXA1, APLNR, APOL4, APOL6, ASAP3, BAG3, BBOX1, BCL6B, BGN, BST2, C1R, C1RL, C1S, CACYBP, CALR, CASP7, CCT3, CD44, CD59, CDKN1A, CFAP57, CGAS, CHI3L1, CHI3L2, CHORDC1, CLEC2B, CLIC2, CLIC4, CLIC6, CLU, CNN3, COL14A1, COL1A2, COL4A1, CP, CPNE8, CRYAB, DEDD2, DES, DMRT3, DNAJA1, DNAJA4, DNAJB1, DNAJB4, FAM167B, FCGBP, FKBP4, FOLR1, FOXJ1, FOXL2, FXR1, GADD45A, GDF10, GNG12, GSN, GYG2, H2AC6, H4C2, H4C8, HELB, HMOX1, HOPX, HOXA4, HOXB6, HOXC10, HOXC11, HOXC13, HOXD8, HSP90AA1, HSP90AB1, HSP90B1, HSPA1A, HSPA1B, HSPA1L, HSPA5, HSPA6, HSPB1, HSPD1, HSPE1, HSPE1-MOB4, HSPG2, HSPH1, ICAM1, IFI16, IFITM3, IGFBP2, IL1R1, IL36R, ISLR, ITGA5, ITGB3, ITGB4, ITM2C, JMJD6, JPH2, KCNE4, KCNJ8, KIAA0040, KLHDC8A, LMAN2L, LRP10, MANF, MAOB, MGP, MGST1, MMRN2, MRPL18, MRPS6, MSN, MTHFD2, NEK6, NQO1, OGN, OSMR, OXTR, P4HA1, PARD3, PCBD1, PDIA4, PDLIM1, PDPN, PF4V1, PLAAT4, PLBD1, PLIN2, PLOD1, PRDM13, PRICKLE2, PRLR, PXDC1, PYCR1, PYGL, RAB39A, RFTN1, RNF144B, S100A9, S1PR4, SCARA3, SECTM1, SERPINA1, SERPINA3, SERPINH1, SHOX2, SLC12A7, SLC13A4, SLC3A2, SLC4A2, SLC9A9, SLCO4A1, SLPI, SNX3, SPACDR, SPR, SQOR, SRPX2, STIP1, STOM, SUGT1, SULF1, TAGLN, TAGLN2, TAP1, TBX3, TGFBI, TGFBR3, TLR4, TMBIM1, TMEM176B, TMEM79, TNFRSF10D, TNFRSF11B, TNFRSF1A, TNS1, TPST1, TTR, TUBA1C, UBE2L6, VIM, VWA5A, WFDC10B, WWTR1, XBP1, YBX3, ZC3HAV1
Column: 40478_2018_555_MOESM5_ESM.xlsx-C9ALS_Cerebellum_UP-GeneID
Caption: in C9ORF72 and sporadic patients, respectively. Utilizing a false discovery rate (FDR) threshold of **5**  Table S3. Genes significantly changes in RNA-seq analysis from ALS patients. (XLSX 52 kb)

Genes (23): ADAM11, ARHGDIG, C2CD5, C9orf72, CA4, CYP2E1, DNAJC9, FAM209B, FBXO9, GDPD1, GLS2, GRIPAP1, HNRNPDL, IBSP, NICN1, OPRL1, PGP, PRRT2, RNF183, SLC35E2B, SS18L1, TIPE1, TMEM145
Column: 40478_2018_555_MOESM5_ESM.xlsx-C9ALS_Cerebellum_DOWN-GeneID
Caption: in C9ORF72 and sporadic patients, respectively. Utilizing a false discovery rate (FDR) threshold of **5**  Table S3. Genes significantly changes in RNA-seq analysis from ALS patients. (XLSX 52 kb)

Genes (58): ANTKMT, ARL6IP4, ASPHD1, ATP5MK, ATP5PD, BEGAIN, BRSK1, CHLSN, CLEC11A, COX17, COX4I1, COX5B, COX6A1, COX6B1, COX6C, COX7B, CPLX1, DRAP1, FBLL1, FKBP2, HAGHL, HCN2, HIGD2A, LGALS1, MIB2, MICOS10, MRPL40, MRPL41, NDUFA1, NDUFA13, NDUFA3, NDUFB1, NDUFB10, NDUFB7, NDUFB8, NDUFS5, NDUFS8, NTHL1, PANX2, PARK7, PCSK1N, PEX39, PSMC3, PSMC5, PSMG3, REX1BD, ROMO1, SCAND1, SPMIP6, SURF2, TEX29, TLX2, TPGS1, TRAPPC5, UQCRQ, VAX2, ZNF219, ZNF580
Column: 40478_2018_555_MOESM5_ESM.xlsx-sALSCortex_DOWN-GeneID
Caption: in C9ORF72 and sporadic patients, respectively. Utilizing a false discovery rate (FDR) threshold of **5**  Table S3. Genes significantly changes in RNA-seq analysis from ALS patients. (XLSX 52 kb)

Paper: PMC6031111
